Paper: PMC13748169
Source: Rummagene, which extracts columns of genes from supplementary tables. Genes are given as human symbols even where the study used another organism, and not in the table's order.

Column: 10549_2026_8120_MOESM2_ESM.xlsx-TableS2-Table_S2_Cutoff_0-1_for_the_top_quartile
Genes (62): ADAM9, ALCAM, AXL, CA9, CD22, CD274, CD276, CD38, CD46, CD70, CD83, CEACAM5, CEACAM6, CXCR4, EFNA4, EGFR, EPCAM, EPHA2, ERBB2, ERBB3, F3, FAP, FGFR3, FLT1, FN1, FOLH1, FOLR1, GPC3, GPNMB, GRPR, HLA-G, ICAM1, IGF1R, ISG20, ITGB6, KIT, LRRC15, LY75, MET, MSLN, MUC1, MUC16, NECTIN4, PMEL, PROM1, PSCA, PTK7, ROBO1, ROR1, ROR2, SLC34A2, SLC39A6, SLC44A4, STEAP1, TACSTD2, TFRC, TM4SF1, TNC, TNFRSF10B, TNFRSF8, TPBG, VTCN1

Column: 10549_2026_8120_MOESM2_ESM.xlsx-TableS3-Table_S3_UVA_MVA_P-values_from_Cox_model_for_ER
Genes (9): ADAM9, CD276, CEACAM5, CEACAM6, EFNA4, EPCAM, FLT1, FN1, NECTIN4
